Paper: PMC5773075
Source: Rummagene, which extracts columns of genes from supplementary tables. Genes are given as human symbols even where the study used another organism, and not in the table's order.

Column: main.nxml--Cross-link
Caption: G (glucosepane) and D (DOGDIC) numbering corresponds to the numbering for sites given in **Table 1**  Locations of the previously identified intra-molecular glucosepane (G) (Collier et al., 2015) and DOGDIC (D) (Collier et al., 2016) crosslink formation sites. Column 1 gives site number, columns 2–4 gives the cross-linked residue pair (labelled using the UniProt residue number and triple helical residue number shown in brackets). Note that, with the exception of G5 and D5, G sites and D sites with the same number occur at different positionsG1G2G3G4G5G6D1D2D3D4D5D6
Genes (9): BAG6, GPANK1, DIO2, MAB21L3, CLIC1, C6orf47, PRB3, DIO3, ACKR2
